Gene lists read by software from the paper's tables and supplementary files (Rummagene). Names were converted to human gene symbols, whatever the organism studied; row order is not kept.

Genes (1976): HPN, MED27, CPA5, ANPEP, SDK1, ZNF274, CAPN5, LRP5, CHRNB2, MAP4K2, TUT1, ZNF713, AFAP1, NTN5, WDR6, GABPB2, RPS2, BAZ1B, SLC46A1, CYP11A1, RORA, KAT6A, ABCA3, POLR2E, CLP1, DIPK1B, UNC45B, STIMATE, PRTN3, NPIPA5, RHPN1, FAXDC2, TATDN2, MZB1, SKAP2, TPRG1L, ITIH4, HAUS4, TMEM102, CLUH, GADD45A, PRSS16, RXRB, SSH1, LRP8, MS4A4A, SLC25A33, SLC4A5, XYLT1, DRC9, SETDB1, ZNF365, CREB3L4, POFUT4, CBR3, LAT2, METRNL, SLC2A4, SGSM2, SLC23A2, MDC1, PDCD6, RPS9, MMP25, IFT140, OR2B6, SCARF1, ANKRD54, TRIP6, ATP6V0B, COTL1, LYPD5, ENG, ZNF853, SERPINB6, STMN3, CCDC127, NHERF2, FGR, TTLL10, CELA1, DVL2, CLN3, C17orf67, ZNF740, ANKH, CD5, NELFE, CLDN9, NPLOC4, SPAG7, ZNF683, SP100, FTCD, ANKRD34A, MAP3K10, CCM2, PLA2G2C, STX11, SMG6, C2CD4D, CC2D2A, ZNF860, ABRAXAS2, TRPV6, DCAF8, ARPC5L, WDR54, TSNARE1, IRF4, EXOC3, GTF2IRD1, ATP6V0A1, DSCAML1, TTN, SYNGAP1, PABPC4, SHC2, ARID3A, EFCAB8, SOAT2, KCTD5, NDUFB10, CD59, ZDHHC14, LRMDA, PRKAG1, PPFIBP2, DOK7, ZNF391, F11R, RIPK4, FAM53A, RGCC, NBPF14, ANKRD23, SLC22A31, CERS2, NUCB1, CHKA, ATP5MJ, RHD, CKLF, PLXDC1, FBXW2, STRADA, TBX6, EXTL2, TK1, RPA1, TNFRSF12A, S100A10, KRT74, NAV1, TRPV5, PAK4, PYGO2, FURIN, TPMT, CD38, DNAJA3, NDN, CD6, WDR82, LY6G6F, CUTA, RBM5, NASP, SLC4A1, SDCBP2, BOD1, CLNK, TMEM11, CPNE7, CBX5, PCED1B, FAM178B, EXOC2, NAXD, ATP8B3, HAGHL, SEL1L3, LILRA1, TAF5L, RNPS1, B3GNT7, FKBP14, AIRE, ZNF696, DDIT4, LAMB2, TOB2, GTPBP3, PLK3, CCDC183, BRD7, KHK, PLEKHA6, HELZ2, CYP2E1, ADSS1, PLEKHD1, MPP2, NBL1, ABCG2, KCNH2, BMPR1A, HLA-DOA, ZNF385A, THEM5, PLCH2, TNFSF9, NQO2, LCN8, CD151, C6orf47, ANKRD40, TMEM184B, GAMT, CLMB, DGKA, SPG7, DHX34, KRABD5, RBM15, GALNS, SUSD6, PGAP6, CHSY1, ARNT, SLAMF1, EIF4E2, QPCTL, HOXA9, CFAP157, RUNDC3A, DGKE, CCDC88C, ANTKMT, PTPN7, HOXA10, C17orf107, HOXB2, GALNT6, ZSWIM1, EFNA4, DPYSL4, SMUG1, POLR1A, MYO1G, ATP6V1G2, WRAP53, FOXJ1, CYRIA, C1orf54, PRR33, PCNX2, BHLHE40, CYB561A3, COCH, ACOT2, POLD4, MICOS10, LAG3, SSTR3, SEC61A1, ARL16, ZMYND10, PEX3, PGF, RAB11FIP3, GLMN, MAPRE1, MRPL38, CTSK, RPTOR, DHRS7B, VGLL4, CLDN7, ZWILCH, SASH1, TUT4, FAM111B, ZNF691, SLC35F6, HOXB3, ZNF653, PARP4, KIF2C, BYSL, CAMKK2, KIF1C, HTT, TOMM7, CMTM8, HERC3, H3-3B, PILRB, KCTD17, BCL2L1, C4A, STK39, CD27, TMEM51, NYAP1, ENGASE, BCAT1, PRRT1, ITPR1, SAMD10, MAP3K11, PDE1B, B3GALT6, DYM, HES1, NEURL4, ZNF300, PURA, ZNF579, AHDC1, MAPKAPK2, PPP1R13L, CLDN15, HOXA1, CALY, DIDO1, NKPD1, HEMK1, MINK1, APBA3, MACROD1, TNNI2, RNF215, INTS5, C11orf21, DRD4, PSMB3, CD40, SPCS1, ZNF581, ZNF12, SIM2, CBLN3, TMEM144, GJA3, ZNF629, HLA-DMB, QTGAL, PCBP4, NDST1, CHST11, CFAP68, CNIH2, LRP10, RNF207, PATZ1, PTCRA, SLFN11, EME2, PPT2, NRSN2, ARMC12, NRCAM, CIAO1, CALM3, ELFN2, ZBTB9, DUS2, TAFA2, C1R, INPP5K, TGFB1, ECI1, ADAM15, PFKFB4, VIL1, TACC3, RANBP10, CLEC16A, DNAAF8, TESK2, CARD11, AMFR, MAP2K3, MEGF6, SLC26A8, RPL34, KRT18, RASGEF1A, LTA, RPRD2, VPS9D1, IMMP2L, C3orf62, COL8A2, EBI3, PCTP, CACNA2D2, RAMP1, SUOX, PIK3IP1, MTA2, RAB40C, OPN3, RPL23A, SH3BP1, DDX27, ARL4C, FKBP2, ITGA3, SLFN5, SPRYD3, RPAP2, LRSAM1, FZD3, PRDX1, CTSZ, ODR4, EBNA1BP2, PTPRN2, NAV2, MNT, SNED1, LPCAT1, ABHD17A, MLLT1, UROD, GLS2, RPL3, NEK8, TESMIN, KIF19, ZNF48, SEC14L2, FBRS, ZC2HC1C, OTUD7A, SEC14L1, AGRN, TERT, GNGT2, AAMP, NUP210L, MAJIN, CLASP1, SYTL1, USP6, UCHL5, HECTD3, TPCN1, ADARB1, EIF2AK4, RARG, ANXA9, KLF13, GIGYF1, POMT1, ZNF766, SEC14L3, LDHB, USP4, LDLR, PHPT1, CBX7, NCR3, WRAP73, LARP1, IKZF4, DAPK3, ZBTB22, CLTB, IGFBP4, PLBD2, GNA12, MFAP3L, ABHD14B, NEK9, GNAS, C4B, CORO2A, EZR, SPOCK2, STX1A, TMPRSS9, TRABD, PIK3R3, CERS4, GPRIN3, PTPRJ, ASGR1, MRM2, ARL8A, SERPINF1, FLOT1, C1orf50, TNNC2, AAAS, REM2, SPATC1, GPR19, TGFBR3, P2RX7, AGO2, XPNPEP1, LILRA6, KCTD11, CPSF7, TMEM50A, NFATC4, MS4A14, TOP2A, C3orf18, SLC25A25, RGL2, PBX2, FKBP11, SPATS2, LTBP3, STX12, MYBL1, ZNF266, PIM1, STARD3, SDS, KIAA0513, RDH5, TCF19, TMEM240, TRIM28, GGA1, ZMYM2, ATP8B2, VPS45, UMODL1, PRICKLE4, PSMB8, ZNF623, PHF19, SMARCB1, TNFRSF14, IMMT, SLC4A2, RCOR2, SNPH, CCR7, TDRKH, MPDU1, MUC6, S100A4, TTC34, AGPAT2, APOLD1, ATP5F1E, HLA-E, PTP4A3, PPP2R5B, ARMC9, OPLAH, RIC8A, SNAPC5, RASSF5, TTC16, LRCH4, SMTN, ANKRD10, APBB1, FGF11, PNPLA7, ACTA2, WASF2, CPSF1, APOBEC3H, SIGLEC9, TNXB, CTSG, ZC3H10, ZFP3, SLFN12, ZBED4, IL10RA, BICDL2, UBE2F, EVI5, ABO, DIS3L, SLFN12L, ME3, ADAM9, ERBB3, ITGAD, GPR65, PROCA1, SP1, NUP133, CRAMP1, HEATR3, TIMCC, SPG21, ADCY9, MACF1, BIN2, RGS12, ACTR1A, ZSCAN9, ELK3, MTRFR, MRPL35, PPP1R14B, FES, ATAD3C, WIPF2, VEGFB, FILIP1L, BRK1, POLR3E, LIM2, NACC2, CNTROB, ZNF544, MAP1LC3A, BIN3, GPANK1, CRIP2, TMIGD2, MPST, LXN, THBS4, FAM219B, CD79B, DDAH2, USP44, KCNAB3, MRPL28, LRRN3, ARHGEF12, SRPK1, PPFIA3, TMEM91, TFEB, INTS3, TOP1MT, ODAD4, RHCE, STXBP1, NR2F6, GALC, ZNF831, PFDN5, PRR5L, SLC46A3, SWSAP1, GPR68, CMTM3, HLCS, DDR1, PXN, ZBTB38, RPL4, ZNF584, KIR3DL1, TSEN34, LMLN, PRDM1, TAP1, GNG8, COX5A, MAP1LC3B2, RGL4, DLG4, ANKRD11, RASSF1, EIF2D, ZFAND2A, RAB26, FASN, ERICH1, ZNF503, MVB12A, ZBTB2, TRIM41, SELPLG, HNRNPUL1, SRCIN1, MEIS1, TOR2A, CHCHD1, MUC1, SDC1, RPS6KL1, BTBD6, KRTAP5-1, VPREB3, RBP5, EXT1, LGALS2, PVALB, SH2D3C, APH1A, TFAP4, CAPS, HOXB4, RUNX3, TMEM220, MPIG6B, SLC35E1, EEF1D, IGFALS, NMNAT1, NKD1, B3GNT8, UCN, YWHAE, PRXL2B, CNTNAP2, ASPSCR1, SNX11, CFL2, YPEL1, SEMA4C, KMO, ANKFY1, TAB1, RACK1, SLC67A2, CUL9, NRM, CYB561D2, HSPA1L, PRDM15, CROCC, DPEP2, SYT15, RPLP2, HIGD2A, MRTFA, EGFL8, LINGO3, AP3S2, EFCC1, SLC39A7, SERPINB9, CYSTM1, BBIP1, CCND2, GPM6A, COL9A3, TSPAN32, ZNF205, TIMM17A, SNAPC4, MAMDC4, PAFAH1B1, LY6G5C, SLC2A9, BICDL1, IL6R, APOBEC3G, FANCA, FAAH, LAPTM4A, AMT, GET4, SLC66A1, TMEM106C, PDCD5, LGALS1, TULP4, P3H4, SYNGR3, RAB7A, FAM76A, ALOXE3, KHNYN, IL1R2, CSAD, TNFRSF1A, CLIC1, ZNF747, RAB11FIP5, BLM, RAPGEFL1, REEP6, MINDY1, HCN2, P4HB, PASK, ZNF132, GPSM1, NCF4, SNX27, MCM2, MSR1, LRRC14, EVL, ACIN1, ZC3H12A, RHBDF2, SORCS2, AP2S1, MGAT4B, EOGT, PRPSAP1, PPIL2, RPS6KA4, MLF2, SFXN2, METRN, ZNF19, GHRL, PRR29, SNAPIN, CHD3, SACK1H, VPS52, PIP4K2B, TEF, INSIG1, PSMF1, TPPP, GLIS2, TRPC4AP, RPS18, TRIM46, HIVEP3, BORCS5, SKOR1, COA8, WFIKKN1, C11orf24, MMP23B, CLIC4, ITIH3, LIMA1, SEC24C, LPAR6, FZD4, ADSL, ACOX1, GUCY2D, GFOD2, PROB1, AGER, WDR25, SLC16A13, ADAMTS13, EVPL, TEPSIN, LPIN1, PLCB3, GREB1, FBXL5, GMEB2, FBXL6, RABL6, SELENON, H1-0, SCYL1, CECR2, NFX1, LARGE1, HLA-DMA, ICMT, TAS1R3, CCDC170, NLGN2, ATF4, TSPAN4, ANP32B, CHCHD2, SPATA2L, CCR8, NACA, HGF, DSC1, STX16, ARPC2, GPD1L, CD70, MEGF9, GORASP1, GPR157, CYTH4, NT5DC2, BEST4, POU6F1, ARL10, BBS2, TMPRSS6, RYBP, CEBPE, KIF26A, MMEL1, TMEM222, TAP2, RGL3, LTBR, RPL12, CGREF1, EBF4, PHLDA3, CD63, TMC4, PRSS33, MTG1, TUBA1C, ZNF528, ARHGAP1, NOP56, FBF1, NKAPL, FBXW8, TRMT112, OSBPL10, FKBP10, ZNF329, CCDC78, ARF3, HSD17B8, GZMM, GLT8D1, PTMS, NIPSNAP1, SRSF5, ZNF689, BMI1, AJM1, RGS1, HSPA1A, AGFG2, KAT8, CISH, PKD1, TMBIM1, NSD1, PNKD, ENO1, IGIP, OGFOD1, BAG3, CIART, CDC42BPG, CDK9, DBP, GPR162, PIAS3, RCCD1, SEMA4B, CPT1A, BSCL2, KLHL36, MEX3D, METTL26, ADAT2, ACADVL, TMEM33, SV2A, PCBP2, MAP1LC3B, PHACTR2, SVBP, DXO, AXIN1, CARD10, BNIPL, ACSF3, DNAJB12, RNF166, IL1R1, ARAP1, PRSS41, ABHD16B, HRK, NATD1, CPAMD8, TTYH2, SCRIB, SLC7A5, SOX15, IL27, PCNX3, DHRS13, ICOS, SLC22A17, DPH1, CDK2AP1, RCN3, PLD3, LRRC27, NIBAN2, DYNLT1, SDK2, LY9, LGALS4, ZNF514, RPS16, BTLA, SMOC1, DNAJC1, ST6GALNAC6, SV2B, EVA1B, MICALL2, MAP4K4, GSE1, FAM131A, LCN10, ZNF880, EPHB6, ANKRD13D, UQCR11, CPEB4, NT5E, ASCC1, DRC10, TNRC6C, MYC, NACAD, NCKAP5L, DTX1, EMC1, ZNF135, C20orf204, PLCL2, USF1, PFDN6, AXL, CXCR2, SNX21, AKT2, GALNT2, SLAMF7, LRCH3, KLHL17, TSC2, KRT73, PIK3R5, TCF7, ADAM8, PRSS23, SYNGR1, ZNF710, HOXC4, TELO2, GRK2, LYSMD1, P2RX4, EEF2, SMYD4, CAPN15, GTSF1, ABHD14A, BACH2, PARP3, RCN1, ATXN7L3, AMACR, SLC50A1, DEAF1, VAMP1, SMARCD2, BTBD19, MS4A7, CSNK1D, EGFL7, NEFH, IFFO1, SLC2A1, MEAK7, PTK6, PSMB9, SP110, IFITM3, ABHD1, PPP2CA, XKR7, MED22, EPHX1, FLI1, ATP1B1, NUDT16L1, DNAJC6, MYG1, SFI1, KNDC1, ERGIC1, SLC24A4, DNM3, SERTAD2, HMGN2, AP2A2, LTB, HYAL2, AFMID, DNASE1L2, BST2, TRAF1, RAB43, MXD3, ALG12, CLSTN1, CTNNBIP1, TESC, OLFM4, VPS37C, MRNIP, RO60, MUTYH, MROH1, ASPRV1, GMPR2, RHEBL1, FTL, C2, SACK1G, NSD2, CCDC106, LTB4R, CTBP1, CAPZB, ARMH1, MEAF6, TACC1, EFNA1, PTCH2, STARD10, PDE4A, COPG1, CCDC17, COL11A2, AIF1, B3GALT4, RIPK1, EML3, PLEKHG4, PLD4, B4GALT2, FBXL16, WASHC2A, CD84, AURKB, ZNF142, ITGB7, TMEM88, PHKG2, ZNF184, SP140, EMC9, ADHFE1, PMEL, TNFRSF4, KLHDC8B, GPBAR1, NOD2, HTR6, ERMAP, TTC21A, HLA-DPB1, NAA38, ATP9A, NCSTN, MICU1, CANX, DNAH6, SAPCD1, SLC25A45, MIEF1, ARHGAP30, NXF1, PTPRA, JSRP1, BMF, SOX13, KIF3C, SLC35E2B, FGFBP2, LY6G6C, TNFRSF18, PDGFB, THRA, LMBR1L, UBALD1, CARD9, RASAL3, CCDC57, ZNF385C, IRAK2, PLEKHA4, CHML, CEP72, NFKBIL1, MYO1C, IRF8, CIITA, SCAMP4, C19orf84, AHNAK, MAPK3, SURF6, EPS8L2, H2AC13, ADM2, DYRK4, SERINC5, CYP17A1, CHPF2, ARHGEF28, HMOX2, TRAPPC1, PRPF3, FSD1, MOB3A, GPX3, ZDHHC11B, EPHB4, TUBB4A, HLF, FAHD1, PRADC1, KCNH3, MIDEAS, RBM20, FKBP1A, SDHA, RFC4, SLC7A7, MED1, MRPL51, ANXA6, UBE2G1, MRPL54, SLC34A1, BAX, PIP4K2A, H4C12, EPOP, ATG16L2, HPD, DDX39B, RING1, METTL16, CD200, ITGB2, WDR90, ITGAL, PIDD1, MTX1, RAPGEF1, HLA-DPA1, QRICH2, FLYWCH2, ANAPC16, MEOX1, NAP1L4, RASA3, HAX1, CCDC71, KCNN4, YBEY, PEA15, MAP2K2, RUFY4, AQP10, EFNA5, ARL6IP5, OTOF, RGS10, PRPF8, MRPL52, SCNN1A, LIMD2, PRSS21, TTC23L, PRR3, ZNF232, ENTR1, H3-3A, CDS2, RPL38, ARL6IP1, GNB2, PM20D2, TFR2, MEST, HIBCH, LRRC8D, FAU, IL32, RALGPS1, LRFN2, KAZALD1, ZNF500, EXOSC2, SLFN13, TTC38, POLR2L, SCRN1, PTGER4, GNAO1, FGFRL1, SEZ6L, PAOX, ZNF239, MIER1, UNC119, MLF1, ANKRD24, ZNF768, EEIG1, C1orf56, SKI, ITM2C, FAM32A, BCKDK, CLDN20, LRR1, ANAPC5, MXRA8, ATP6V0D1, FCMR, PRRC2B, KRT2, PLEKHO1, MYO15B, SIPA1, HERC5, RHOF, RER1, TMEM127, CLEC9A, ALYREF, COQ6, LRRC45, SEMA3C, DRC2, SKAP1, FASTKD4, NKG7, SNAPC2, EEF1A2, GM2A, TNFRSF10C, LSM7, AMZ1, GRINA, PEAK3, STK38, MAST2, YPEL3, C1orf174, TMC6, AS3MT, ARHGAP35, CDC42EP3, VCPIP1, CSRNP1, CTC1, RAD51D, CA6, ARHGEF19, TRERF1, CBX1, SHF, CYB5D1, CPEB2, TIGD3, TMEM80, SUSD2, PEX5, JPH3, EIF3L, MKNK2, RPL36AL, CCDC50, PGAP3, ZBTB7B, MRTO4, KMT5A, KPTN, GEMIN5, EIF2B2, ERI1, ABI3, NLRP6, CHRNE, MICB, SLC35F3, CCDC85C, SLC15A3, NEU1, GPSM3, UVSSA, SCPEP1, RCBTB2, CDC73, TLCD1, ESYT1, DCTPP1, RNF216, CCDC24, RARA, MYL5, UPF3A, ZBTB7A, GPR55, SLC24A1, SPON2, SRCAP, CNR2, RNF220, CBFA2T3, MPI, FPGS, PIGQ, AGPAT1, TMEM204, STX1B, CD248, CS, JUP, NAPRT, SLC7A8, LOXL1, TNIP1, NOTCH4, CCHCR1, TRIM7, SNX20, HSD11B1L, PPP1R3E, RECQL5, CRACR2B, PITPNA, SPATA20, BICRA, GNG7, CACNA1I, LIMD1, ANO8, MKRN3, RFC2, ROM1, AGRP, SCO1, UBXN10, PDE6G, EXOSC5, PPIA, ZNF512B, EPN2, UNC13D, KIF5C, MAP2K5, S100A5, RANBP1, TMC8, EMILIN1, CD4, CELSR3, SLC12A7, SKIC2, PLEKHN1, COPZ1, SYTL3, VAMP4, DGAT1, RPL29, ZKSCAN4, LAIR1, INPP5D, KLF6, ALOX15B, LASP1, F2RL3, ZNF785, LMO7, VPS37D, SFXN4, MSL1, LDLRAP1, EXOC7, SFXN3, MGRN1, GBGT1, TP53RK, NEMP2, JAK2, CNOT9, AP2M1, GDPGP1, RNF122, COPS7A, B4GALT1, DDX42, DYNLL2, CUX2, PKD1L1, CTDSP1, CLIP2, IP6K2, DERL3, PRPF19, MTMR11, PGBD5, PPP1R18, DOP1B, TUBGCP6, RNF157, NRP1, ADPRM, BST1, USE1, RPL28, CSNK2B, CD7, CDIP1, SDSL, TJP3, ZNF789, IRF2, ARMC5, LENG8, ZG16B, SIRPD, C2orf42, CD244, SPECC1L, ACAP1, PEX11A, WBP1L, MLC1, SF1, SYNM, C16orf96, RASGRP2, TIFAB, SLC17A9, RBM23, MYO1E, ZSCAN18, SLC2A5, LPAR5, TIPIN, CD2BP2, TAPT1, IFITM1, KCNQ1, GPER1, PGLYRP2, TNF, KIFC1, FAM171A1, USP22, SHD, NFATC2, MATK, OSBPL5, FAM89B, NFE2, HAUS8, SLC2A11, SLC39A9, EHD3, TNK1, MUC12, S100A6, SLC1A5, ISG15, RNF167, AHRR, RAB44, EIF3CL, MEF2C, PNMA1, VNN2, ABCA7, EPHX4, CISD3, SCAI, C1QTNF3, CD48, KCMF1, GFI1, PLD2, GPX7, B3GALT2, ANXA7, COQ8A, CACNA2D4, DGKQ, WDR24, SIRPB2, PIP5KL1, NEFL, ATG9B, TMBIM6, SCARB1, FXYD6, MMP14, ITGAX, PLCB2, NMRAL1, SERPINF2, HSD17B1, SLC16A3, RHBDL1, IGF2, POFUT3, ATPAF2, IER3, MAP2K1, NLE1, NFATC1, NOL4L, GPR20, TIAM2, DOCK6, CCL23, THEM4, SERHL2, RNF41, CMTM4, PYCR2, TMEM109, GCN1, OSCP1, TK2, AK1, WNT10B, MROH6, HIC1, RIN2, PIEZO1, PPARA, GIPR, CRELD2, C19orf18, CCT6A, ELP5, MMP11, LDHA, CDC16, NTHL1, PILRA, CLCF1, FUCA2, NAA16, SLC49A3, MTCL2, SIGLEC12, NRARP, SURF4, LGR6, MTERF4, MAP3K3, HNRNPF, FOXO3, VMAC, LRRC47, KLHDC4, ZFHX3, POLE2, NCK2, FTSJ3, RNF5, RASAL1, PRDX5, ZNF2, SLC25A42, FKBP5, ADAMTSL5, DHDDS, FLT1, PHF1, GAL3ST1, TRIM65, ADAMTSL2, NOP2, KCNN3, HSD17B14, LY6G5B, DHRS1, PAFAH2, VENTX, SIL1, HPCAL4, YPEL4, TRABD2A, CCSAP, ISG20L2, SLC27A3, FGFR1, OSBPL6, NTSR1, KIR2DL1, GATA3, CNNM1, HLA-B, GNLY, ZFYVE9, TAPBPL, DAXX, ING1, HNRNPA1, GPT, SLC43A2, CASC3, BMP8A, TBC1D1, BAK1, RPL26L1, STUB1, NGFR, TSLIG2, HNRNPH1, SLC4A8, PI16, NYNRIN, RGS2, DGCR6L, CEND1, NPTX1, WDTC1, ST6GAL1, PHKG1, SLC9A3, ZSCAN22, BDH1, TNNT3, TET3, DYNLT5, KIR2DL4, HLA-DQA2, CD163L1, LTA4H, GPRIN1, LDHD, RNASEH2C, HES6, INPP5E, PLPP5, HOXA2, GNB1, DSC2, TUBB4B, TUBB, PACSIN2, DUSP7, TAPBP, SH2D2A, DDT, DMWD, SLC39A3, NECAP2, CDK11B, MANEAL, MGMT, WDR74, IFRD2, KRT72, TPD52L2, RAP1GAP2, TSPAN10, CNNM4, RPS29, GAPDH, WNT1, IZUMO4, C12orf57, FBXO31, RALGDS, SLC25A35, USP10, NHLRC4, HMCES, SRR, PIANP, PEX10, NOS3, ELOA, FICD, LDHAL6A, HMGB2, LIX1L, POMGNT1, ULK3, DAP, C22orf15, DIXDC1, GLRX2, PPP1R16A, MAPK8IP3, SLC2A8, IGSF8, TIMM44, RORC, PPP1R15A, TNFSF13, HOPX, CD28, FCF1, ACER3, ZNF165, SEZ6, DTX4, RPL13, PSEN2, PKMYT1, NSUN4, SUMF2, CLDND2, PSMD2, GATD3, MSANTD1, STKLD1, LRPAP1, EFCAB12, MSH5, FSCN1, TPM3, PPP3CB, ENO3, TNS2, ARRDC5, ENO2, ALDOC, CCND3, ZNRF2, DCXR, GCAT, SLC61A1, C1orf52, PLIN1, TMEM181, ZNF688, GABARAPL1, GRID2IP, SPRTN, TDRD9, PINLYP, PCDH9, VARS2, BRD2, PCSK4, MICA, ANKS3, RASL11A, TRAF5, MYO9B, SIGLEC7, RPS8, TGIF2, PNOC, GAREM2, DMPK, BEGAIN, VWA7, CCDC86, CATSPERQ, FCHSD2, SYT11, SEPHS2, ZBTB4, COPA, MCRIP2, ZNF775, PTK2, C20orf203, SP140L, DCP1B, PDE6B, ZNF155, EHMT2, TSTD1, PCNA, SLC25A29, ZBTB42, SLC16A11, TTC9C, RAB1B, MEFV, GFER, CRTC3, PHF10, ORMDL3, C1RL, ASIC3, SPATA32, ZBTB12, ZKSCAN5, EIF4B, TOB1, ZNF717, TERB2, FAM120B, TOLLIP, MTA1, PIGZ, HLA-DQB2, CTDNEP1, ZDHHC7, PLEC, DECR2, PSMB5, CDKN1C, FBXO46, LYPD6B, ARHGAP27, ZNRD2, DUSP8, MELTF, IGFBP6, HPS4, MPV17, TMEM53, TINF2, LTAP1, GSTT1, CCT7, SMYD5, LST1, NPRL2, CSRP1, KIF13B, DNAAF2, GSDMB, EID3, MFHAS1, PRAP1, ZDHHC3, CYBC1, BORCS7, ETNK2, CTSS, RRS1, WNT9A, H1-10, RAMP3, AFF3, GID8, PSD, CTSW, RAB34, CHCHD10, ABHD16A, MGAT3, MAN1C1, MIB2, BMP8B, LSP1, ZNF652, IFI6, CREB3L3, GDPD3, QSOX2, KAT2A, MED20, FAM111A, PLEKHG4B, ADIPOR2, LILRB1, MACO1, CDK2, IL24, HS6ST1, PCGF3, ATF6B, EML2, CFD, ADAP1, SQSTM1, VAPB, CARNS1, DNAJB11, SFXN5, FUT2, ITGAM
Column: epi-11-1487-s2.xlsx-Table_S18-Unnamed_2
Caption: Click here for additional data file

Paper: PMC6836223 (part 5 of 5)
